Gene lists read by software from the paper's tables and supplementary files (Rummagene). Names were converted to human gene symbols, whatever the organism studied; row order is not kept.

Genes (259): ABO ACE ADAM19 ADAM23 ADGRG3 ADPRH ADTRP AGMAT ANK1 ANK3 ANKRD18A ANKRD55 AOAH AQP3 ARHGAP15 ARHGAP8 B3GNT7 B3GNT8 BIRC3 BNC2 C14orf132 C17orf100 CAMK4 CAPG CCL20 CCR2 CCR4 CCR6 CCR7 CCR8 CCR9 CD244 CD28 CD4 CD40LG CD52 CD7 CD80 CD8A CD8B CD8B2 CDO1 CEACAM1 CEP15 CHDH CMC1 CNR2 CORO1B CPNE7 CRISPLD2 CRTAM CST7 CTLA4 CTSW CXCR5 CYSLTR1 DAB2 DENND2D DIP2A DOK3 DTHD1 E2F8 EEF2 EOMES F2R F5 FAAH2 FAM124B FANK1 FCGR3A FHL1 FOXP3 FRMD4B FUT7 FXYD5 FYB1 G0S2 GADD45G GATA6 GLIPR1 GNA15 GPAT3 GPR15 GPR153 GPR183 GPR25 GREM2 GSTK1 GUK1 HNRNPLL HOXC4 HSD11B1 HSPA12A ICA1 IKZF2 IL17A IL1R1 IL1R2 IL2 IL21 IL22 IL26 IL2RA IL33R IL3RA IL6R IL7R INF2 INPP4B ITGAD ITLN1 JAML KIR2DL3 KIR2DL4 KLRC1 KLRC2 KLRC3 KLRC4 KLRC4-KLRK1 KLRD1 KLRF1 KLRG1 KLRK1 LAG3 LANCL3 LDOC1 LILRB1 LIMS1 LIMS2 LRG1 LRRC32 LY96 MAL MAP1A MB21D2 MCAM MEOX1 MYO1H MYO3B NBL1 NCF4 NEFL NKG7 NOL3 NPDC1 NTN4 P2RY14 PAG1 PAK6 PCBP3 PCDH1 PDGFRB PECAM1 PI16 PIK3AP1 PIK3IP1 PIM2 PIP4K2A PKIA PLAGL1 PLCG2 PLEKHG5 PLP2 PRF1 PTGDR PTGDR2 PTPN13 RACK1 RAI2 RBPJ RCAN3 RETN RFPL2 RORC RPL10 RPL11 RPL13 RPL13A RPL14 RPL18 RPL18A RPL19 RPL23A RPL29 RPL3 RPL31 RPL32 RPL34 RPL35A RPL36 RPL4 RPL7 RPL8 RPLP0 RPLP1 RPS13 RPS14 RPS15 RPS16 RPS19 RPS23 RPS27A RPS3 RPS4X RPS6 RPS8 RTKN2 S100A11 S1PR5 SAMD12 SAMD3 SARAF SDC4 SELP SEMA3G SERINC5 SETD7 SGCD SH2D1B SLA2 SLAMF1 SLAMF7 SLC40A1 SMCO4 SNX9 SPRY2 ST6GALNAC1 STARD3NL STYK1 SYNE1 TAFA2 TBC1D4 THBS4 TIAM1 TMSB10 TNFRSF25 TNFRSF4 TNIP3 TPO TPT1 TRAT1 TROAP TSC22D3 TSEN54 TSHZ2 TSPAN15 TSPAN18 TTC24 TXNIP VCAM1 VDR VSIG1 WDR86 XCL2 YBX3 ZC2HC1A ZDHHC11B ZDHHC9 ZNF462
Column: mmc2.xlsx-B_CD4_TEM_vs_CD8_TEMRA-hgnc_symbol

Genes (53): ADAM23 ADTRP ANK1 ANKRD55 AOAH CD4 CD40LG CD52 CD7 CD8A CD8B CD8B2 CHDH CNR2 CRTAM CST7 F5 FAM124B FANK1 GPR25 GUK1 IL17A IL1R2 IL7R JUN KLRC1 KLRC2 KLRC3 KLRC4 KLRD1 KLRK1 LAG3 LRRC32 ME1 MTCL2 NTN4 PECAM1 PTPN13 RPL34 S100A4 S1PR5 SDC4 SERP1 ST6GALNAC1 STARD3NL STYK1 TMSB10 TSEN54 TSHZ2 TTC24 VCAM1 XCL2 YBX3
Column: mmc2.xlsx-B_CD4_TEM_vs_CD8_TEM-original; mmc2.xlsx-B_CD4_TEM_vs_CD8_TEM-ensembl_gene_id

Genes (54): ADAM23 ADTRP ANK1 ANKRD55 AOAH CD4 CD40LG CD52 CD7 CD8A CD8B CD8B2 CHDH CNR2 CRTAM CST7 F5 FAM124B FANK1 GPR25 GUK1 IL17A IL1R2 IL7R JUN KLRC1 KLRC2 KLRC3 KLRC4 KLRC4-KLRK1 KLRD1 KLRK1 LAG3 LRRC32 ME1 MTCL2 NTN4 PECAM1 PTPN13 RPL34 S100A4 S1PR5 SDC4 SERP1 ST6GALNAC1 STARD3NL STYK1 TMSB10 TSEN54 TSHZ2 TTC24 VCAM1 XCL2 YBX3
Column: mmc2.xlsx-B_CD4_TEM_vs_CD8_TEM-hgnc_symbol

Genes (1632): AAGAB ABCA2 ABCB7 ABCC2 ABCG8 ABHD15 ABHD2 ABITRAM ABRAXAS2 ABT1 ACAA2 ACAD8 ACAT1 ACBD6 ACCS ACD ACER1 ACER2 ACLY ACOT9 ACSS2 ACTR6 ACTRT3 ACVR1C ADAD1 ADAM17 ADAP2 ADAT1 ADD1 ADGRG7 ADH6 ADIPOR1 ADM5 ADRM1 ADSS2 AFF1 AFG3L2 AGA AGL AHCYL1 AIRIM AKAP11 AKAP17A AKTIP ALDH3A2 ALDH6A1 ALDH9A1 ALG11 ALG12 ALKBH4 ANKRD17 ANKRD24 ANKRD27 ANKRD6 ANKS3 ANKS6 ANP32B AP3M2 AP3S1 AP4E1 AP5B1 APBA3 APEH APLP2 APOL1 APOL6 APOO AQR ARF3 ARF4 ARFGAP1 ARFIP2 ARFRP1 ARHGAP44 ARHGDIA ARHGEF19 ARHGEF2 ARID5A ARK2N ARL3 ARL4A ARMC7 ARMCX1 ARMCX3 ARNT ARRB2 ARRDC4 ARSA ARSK ASAH1 ASB1 ASCC1 ASCC2 ASL ASPH ASXL1 ASXL2 ATAD1 ATAD2 ATAD2B ATG4C ATG4D ATN1 ATP13A3 ATP1A2 ATP5PB ATP6AP1 ATP6V0B ATP6V0E2 ATP6V1B2 ATP6V1E1 ATP6V1H ATPAF2 ATR ATXN3 AUH B4GALT3 B4GALT5 B4GAT1 BABAM1 BAD BAG1 BAG3 BAP1 BAZ2A BBLN BBS4 BCL10 BCL2L12 BCL7B BCO2 BCR BET1L BEX4 BICDL1 BLMH BLTP1 BLTP3B BMP8A BNIP2 BORCS8 BRAF BRDT BRMS1 BRWD3 BSDC1 BTN2A1 BUB1 BUD23 BZW2 C10orf88 C11orf24 C11orf71 C12orf76 C15orf40 C18orf21 C19orf18 C19orf25 C1GALT1 C1QC C1orf162 C1orf52 C22orf15 C2orf42 C2orf92 C3orf49 C3orf62 C5orf15 C5orf24 C9orf85 CA13 CACNB1 CACUL1 CAD CALCOCO1 CALHM2 CALM3 CALU CAPN8 CAPNS1 CAPRIN2 CAPZA2 CARD19 CARHSP1 CARNMT1 CASP7 CASS4 CAT CBFB CBLL1 CCDC112 CCDC124 CCDC14 CCDC22 CCDC47 CCDC69 CCDC85B CCDC86 CCNC CCNT1 CCR5 CCS CCSAP CCT5 CCT6B CCZ1B CD151 CD180 CD247 CD300A CD47 CD5 CD59 CDC23 CDC37L1 CDC40 CDC42 CDC42EP3 CDC7 CDHR3 CDK19 CDK5R1 CDK7 CDNF CDS1 CEACAM19 CEBPD CELF1 CENPE CEP120 CEP126 CEP152 CEP192 CEP290 CEP68 CEP70 CEP89 CFAP20 CFAP36 CFAP53 CFH CGAS CGGBP1 CHCHD1 CHCHD3 CHCHD4 CHCHD5 CHD6 CHI3L1 CHIC1 CHIC2 CHLSN CHMP4B CHUK CIC CIMAP1B CLCN2 CLCN7 CLDN15 CLIP2 CLIP4 CLK3 CLOCK CLTC CMSS1 CMTM3 CNBP CNOT1 CNOT4 CNOT6 CNPY4 CNTF COA3 COA8 COG2 COG7 COL5A1 COL6A2 COMT COPB2 COPS3 COPS7B COQ6 COQ9 CORO1C COX10 COX7A2L COXFA4L3 CPSF6 CRAT CRIM1 CRK CROT CRTAM CRYGN CSDE1 CSGALNACT2 CSK CSKMT CSNK1A1 CSNK1D CSNK1G2 CSNK2A1 CSNK2A3 CSPP1 CSTF1 CSTF2 CTPS1 CTSA CTSB CTSD CTU2 CUL2 CUL4B CWF19L1 CXCR1 CXXC1 CXorf38 CXorf58 CYB561D1 CYB561D2 CYB5A CYB5B CYB5R1 CYB5R3 CYBC1 CYP2E1 CYREN CYSTM1 CYTH2 DAP3 DAPP1 DCAF10 DCAF16 DCAF7 DCLRE1C DCP1A DCTN4 DCUN1D1 DCUN1D4 DCUN1D5 DDX10 DDX19B DDX20 DDX52 DDX59 DEAF1 DEDD2 DEF6 DEF8 DEGS1 DENND1C DENND2C DENND6A DESI2 DFFB DHCR7 DHDH DHPS DHRS7B DHRSX DHX30 DHX35 DIAPH1 DICER1 DIDO1 DISC1 DMAC1 DMXL1 DNAH6 DNAJB11 DNAJB2 DNAJC16 DNAJC21 DNAJC4 DNASE2 DNM1L DNPEP DNTTIP1 DOC2A DOCK9 DPH1 DPH3 DPH5 DPH7 DPP4 DPP9 DR1 DSC2 DTHD1 DTX3 DTX3L DUSP2 DUSP3 DVL3 DYM DYRK2 DZIP1 E2F6 EBLN2 ECI2 EDEM3 EEIG1 EFCAB13 EFL1 EHD1 EHD3 EIF2B1 EIF2B4 EIF2S1 EIF3E EIF3J EIF4H EIF6 ELAVL1 ELF4 ELOA ELOVL6 ELP4 EMC7 EMSY ENKUR ENOSF1 ENTPD6 EP400 EPRS1 ERCC3 ERCC8 ERGIC3 ERMP1 ESS2 ESYT2 ETAA1 ETFDH EVI2B EXD2 EXOC2 EXOC3 EXOC4 EXOSC2 EXOSC8 EXTL2 EZR FABP1 FAF1 FAM114A2 FAM151B FAM168B FAM171A1 FAM177B FAM20A FAM221A FAM241B FAM32A FAM50B FAM78A FANCG FAS FBXL13 FBXL8 FBXO11 FBXO3 FBXO31 FBXO5 FBXO6 FBXW7 FCER1G FCGR3B FDX1 FEN1 FER FGFR1 FIP1L1 FIZ1 FKBP1A FLG FLI1 FLT1 FLVCR1 FMR1 FNDC3A FNDC3B FOSL1 FOSL2 FOXK2 FOXN3 FRY FUNDC2 FUOM FXN FXYD5 FYTTD1 G0S2 G3BP1 G6PD GABPB2 GAK GALNT2 GALNT4 GALNT6 GALNT7 GANAB GANC GAPDH GAS2 GATAD2A GATC GATD1 GCFC2 GCNA GDAP2 GFI1 GFM1 GID8 GIMAP1 GIMAP2 GIMAP5 GIMAP6 GIN1 GIT1 GK5 GLA GLRX3 GM2A GMEB1 GNAO1 GNB1 GNG7 GNL3 GNPDA2 GOLGA3 GOLGA5 GOLGA7 GOLGB1 GOLPH3L GORASP2 GOT1 GPALPP1 GPAM GPAT3 GPATCH11 GPCPD1 GPD1L GPHRB GPKOW GPR107 GPR132 GPR174 GPR180 GPRASP1 GPS1 GPX8 GRAMD4 GRHL3 GRN GRPEL1 GRSF1 GSDME GSE1 GSTO1 GTF2F1 GTF2H1 GTF3C5 GTPBP10 GTPBP2 GTPBP4 GUF1 GZF1 H1-4 H2AC11 H2AC20 H2BC14 H3C6 H4C12 H4C5 HABP4 HARS2 HAUS3 HAUS8 HAVCR2 HCCS HCFC1R1 HCFC2 HDAC7 HDGF HDIP1 HDLBP HECA HECTD1 HELQ HERC4 HGS HIBADH HIF1A HILPDA HINFP HINT1 HINT3 HIRA HIVEP1 HIVEP3 HLA-DMA HLA-DPA1 HLA-DQB1 HLA-DRB1 HLA-DRB5 HLF HMGXB3 HOOK1 HOXB2 HOXB3 HPF1 HPRT1 HSD17B4 HSF2 HSH2D HSPA13 HTATIP2 HTR2B HUS1 HYAL1 HYCC2 IARS2 IDH3G IDUA IFNAR1 IFTAP IGBP1 IGHMBP2 IL17RA IL6R ILF3 ILKAP IMPDH1 IMPDH2 ING3 INPP5B INPP5F INSIG1 INSIG2 INSL3 INTS8 IP6K1 IPO8 IPO9 IPPK IRAK1 IRAK2 IREB2 IRF2 IRS1 ITGA10 ITGB3BP ITPKC ITPRIP IVD JAGN1 JMY JOSD1 JPT2 JRKL KANK1 KANK2 KANSL1L KANSL3 KAT2A KATNB1 KCNMB3 KCTD10 KCTD5 KDELR2 KDM2A KDM3A KDM5C KDM7A KIAA0319L KIAA0513 KIAA2013 KIF20B KIF5B KIZ KLHDC1 KLHL12 KLHL18 KLHL24 KLHL27 KLHL32 KLHL35 KLHL42 KLRG1 KMT5C KNSTRN KPNA1 KPNA4 KRI1 KRT81 LAMTOR1 LAMTOR3 LAP3 LAPTM4A LARP1B LAS1L LBR LCTL LDAF1 LDB1 LEMD2 LEO1 LEPROT LGALS3BP LGALS8 LGALS9 LGMN LHPP LIMD2 LIMK2 LIN37 LINS1 LLPH LMF1 LOC728392 LOC730098 LPIN2 LPP LRBA LRG1 LRIG2 LRP1 LSM4 LSM5 LSS LTAP1 LTBP3 LTBR LTN1 LYRM2 LYZ MACROH2A2 MADD MAGED1 MAGEH1 MAN1B1 MAN2A1 MAP2K3 MAP2K6 MAP3K12 MAP3K2 MAP3K5 MAP3K7 MAP4K4 MAPK8 MAPKAPK2 MAPKBP1 MARCHF7 MARCHF9 MARK2 MARS2 MATCAP2 MATR3 MAVS MBD4 MBTD1 MBTPS1 MC1R MCEE MCF2 MCMDC2 MCOLN2 MCOLN3 MCPH1 MCRS1 MCUB MEAK7 MED1 MED11 MED26 MEGF9 MEMO1 METTL25 METTL3 METTL5 METTL8 MFF MFN2 MFSD11 MGME1 MICOS13 MICU1 MIGA1 MINK1 MITD1 MKNK2 MKRN2 MOB3A MOB3C MOB4 MOCS3 MPC1 MPC2 MPHOSPH8 MPRIP MPST MRC1 MRFAP1 MRNIP MRPL10 MRPL14 MRPL20 MRPL3 MRPL30 MRPL34 MRPL4 MRPL43 MRPL52 MRPS23 MRPS27 MRPS30 MRPS33 MS4A6A MSH2 MSH6 MSLN MT2A MTF1 MTF2 MTFR1L MTHFD1L MTIF2 MTLN MTMR1 MTMR6 MTNAP1 MTREX MTRF1L MXD1 MXD3 MXI1 MYC MYO15A MYO1G MYO6 MYO9A MYOM3 MYSM1 N4BP1 NAA38 NAA50 NAA80 NAAA NACA NADK2 NAPB NARS2 NAT1 NAT9 NAXE NBDY NBPF10 NBR1 NCAPH2 NCEH1 NCOA3 NCOR2 NCSTN NDC1 NDRG3 NDUFAF1 NDUFB10 NDUFB5 NDUFB6 NDUFB9 NDUFS6 NDUFV2 NEB NEDD1 NEDD4 NELFA NELL2 NEMF NENF NF1 NFAT5 NFE2L1 NFKB2 NFRKB NFU1 NIPSNAP2 NIPSNAP3A NIT1 NIT2 NLRC3 NME7 NMRAL1 NOAZFP NOD1 NOL10 NOL11 NONO NOP14 NPAT NPC1 NPIPB6 NPIPB8 NPLOC4 NR1D2 NR2C2AP NR4A2 NSFL1C NTAQ1 NTNG2 NUBP1 NUCB1 NUDT12 NUDT9 NUMB NUTF2 NVL NXF1 OAZ2 OCEL1 OGA OGDH OGFOD3 OLA1 ORC3 ORM2 OSBPL11 OSBPL3 OSBPL9 OSGEP OTUD5 OTULINL OXA1L OXCT1 OXSR1 P2RY12 P2RY14 P3H2 P4HTM PABIR3 PABPN1 PACSIN2 PAICS PALD1 PAM PANK1 PANK3 PARP3 PASK PAXIP1 PCBD2 PCCB PCDH18 PCED1B PCGF3 PCIF1 PCLAF PCMT1 PCMTD1 PCYOX1L PDE4DIP PDE6C PDHB PDIA5 PDIK1L PDK4 PDLIM2 PDLIM7 PDPK1 PDS5A PDS5B PDZD2 PECR PEX16 PEX26 PEX39 PGBD1 PGM1 PGM2 PGRMC1 PGS1 PHACTR4 PHAF1 PHAX PHF10 PHF19 PHKA2 PHPT1 PHTF2 PIAS3 PIAS4 PIBF1 PID1 PIGA PIGO PIGV PIK3C3 PIK3CD PIKFYVE PIM2 PKMYT1 PKP4 PLAA PLAAT3 PLAG1 PLCB2 PLCD1 PLCXD2 PLEK PLEKHA3 PLEKHB1 PML PNMA1 PNPLA2 PNPLA7 PNPLA8 PNPT1 POC1B POFUT3 POLE3 POLL POLR1E POLR1F POLR2E POLR3A POLR3E POM121C POP4 POR POU2F1 PP2D1 PPA1 PPARD PPCS PPIG PPIP5K2 PPM1B PPM1G PPP1R12B PPP1R3E PPP2R2D PPP2R5B PPP3CA PPP4R2 PQBP1 PRAG1 PREB PRKCA PRKCD PRKG2 PRKRIP1 PRMT7 PROCA1 PRPF19 PRPSAP1 PRSS3 PSEN2 PSMB2 PSMC1 PSMC5 PSMD14 PSMD2 PSMG2 PSRC1 PTGR3 PTOV1 PTP4A2 PTPMT1 PTPN1 PTPN11 PXMP4 QRSL1 R3HDM1 RAB11A RAB14 RAB22A RAB24 RAB27A RAB27B RAB28 RAB37 RAB5A RAB5B RAB6A RABIF RABL3 RAD1 RALA RANBP9 RANGAP1 RAP1B RAP1GDS1 RAPGEF2 RAPGEF6 RASGRP1 RASL11B RB1 RB1CC1 RBBP5 RBBP8 RBCK1 RBL1 RBM12 RBM14 RBM33 RBM42 RBM45 RBM7 RBM8A RBSN RCL1 RCOR1 RDH10 REC8 RECK REEP4 REEP6 REL RELL1 REXO2 RFC5 RFFL RFTN1 RFX2 RFX3 RHBDD3 RHOF RHOT1 RIC3 RIDA RIOK2 RIOX2 RIPK2 RLIG1 RMDN1 RMDN3 RNASEK RNF139 RNF144A RNF44 RNF6 RNF7 RNFT1 ROBO3 RPAP3 RPEL1 RPF1 RPF2 RPL18 RPL26L1 RPS23 RPS6KB1 RPUSD3 RRAGB RRP12 RRP8 RSKR RSPH3 RSPRY1 RSRC1 RSU1 RTN3 RTN4 RUSC1 S100A13 S100A8 S100PBP S1PR1 S1PR2 SAMD8 SARNP SAXO6 SCMH1 SCML1 SCML4 SCO1 SCOC SDAD1 SDC2 SDE2 SDF2 SDHB SDHC SDR42E1 SEC16A SEC22B SEC24D SEC61A1 SELENOM SELENOO SERPINA1 SERPINB1 SERPINE1 SERPINH1 SESN3 SETD1B SETD4 SETD7 SF3A1 SF3B4 SFR1 SFXN3 SGCE SGIP1 SGSH SGTB SH2D1A SH2D3A SH3BP5L SH3KBP1 SH3PXD2A SHC1 SHISA2 SHISA5 SHLD1 SHPRH SIAH2 SIGLEC8 SIN3B SINHCAF SIRT1 SIVA1 SLAMF1 SLC10A7 SLC11A1 SLC12A4 SLC16A6 SLC17A5 SLC17A9 SLC22A5 SLC25A13 SLC25A16 SLC25A28 SLC25A38 SLC25A44 SLC25A51 SLC26A2 SLC27A5 SLC2A1 SLC2A13 SLC30A9 SLC35F2 SLC35F5 SLC35G1 SLC38A10 SLC39A5 SLC39A9 SLC40A1 SLC41A2 SLC41A3 SLC44A1 SLC4A10 SLC4A11 SLC51A SLC66A2 SLC75A1 SLC7A6OS SLFN11 SLFN12L SLK SLMAP SLTM SLX4IP SMAD2 SMAD7 SMARCA2 SMARCD1 SMC4 SMG5 SMIM10 SMIM3 SMIM5 SMIM8 SMTN SMURF1 SMYD3 SNAPC1 SNAPC2 SNAPC5 SND1 SNRNP35 SNX4 SOAT2 SOCS5 SORBS2 SP1 SP140L SP2 SP4 SPACDR SPAG16 SPATA13 SPATA6L SPATS2 SPATS2L SPEN SPINK4 SPINT2 SPPL3 SPRYD4 SPTSSA SPTY2D1 SRBD1 SREK1 SRGAP2C SRPK1 SRRD SRSF2 SRSF8 SSC4D SSR2 SSR3 ST8SIA4 STAM STARD3 STAT5A STAT5B STAU1 STK26 STK38L STPG1 STT3A STUB1 STX12 STX4 STXBP2 STXBP4 SUDS3 SUMO4 SUN1 SUPV3L1 SUZ12 SV2C SWI5 SYCP2 SYNGR3 SYNPO2 SYPL1 TAB2 TAF10 TAF12 TAF2 TAF6 TAF6L TAF8 TAGLN TALDO1 TANC2 TAP2 TARBP1 TARS2 TATDN1 TBC1D14 TBC1D4 TBC1D8B TBXAS1 TCF3 TCTA TDP2 TENT5C TERF2 TES TESPA1 TFB1M TFIP11 TFR2 TGDS TGIF1 TGS1 THADA THAP1 THEMIS2 THUMPD3 TIAL1 TIGD3 TIGIT TIMM17B TIMM21 TIMM23 TIMM44 TIMM8B TKFC TLK2 TM2D2 TMC6 TMCC1 TMCO6 TMED10 TMED2 TMEM106B TMEM106C TMEM116 TMEM127 TMEM131L TMEM138 TMEM140 TMEM167B TMEM175 TMEM187 TMEM205 TMEM208 TMEM219 TMEM243 TMEM263 TMEM267 TMEM39A TMEM9 TMEM91 TMEM94 TMEM9B TMOD2 TMPRSS3 TMTC3 TMTC4 TMUB1 TMX1 TMX4 TNFAIP1 TNFRSF11B TNFRSF1A TNFRSF1B TNKS2 TNPO1 TNPO2 TNPO3 TOMM22 TOPBP1 TOPORS TOR1B TOR3A TOX TP53BP2 TPM3 TRADD TRAF1 TRAK2 TRAP1 TRAPPC6B TRAPPC9 TRDMT1 TRIM16 TRIM21 TRIM25 TRIM33 TRIM4 TRIM59 TRIM62 TRIP11 TRIP4 TRMT1L TRMT2B TRMT61B TRNT1 TRPC4AP TSACC TSC22D1 TSLIG2 TSPOAP1 TSSC4 TTBK2 TTC32 TTC33 TTC38 TUBB2A TUBB6 TUBD1 TUSC2 TVP23B TXN2 TXNRD1 UBA2 UBA5 UBALD2 UBE2D1 UBE2D2 UBE2D3 UBE2E3 UBE2F UBE2H UBE2L5 UBE2Q2 UBE2Z UBN1 UBXN6 UGCG UGGT1 ULK1 ULK3 ULK4 UNC119B UNC45A UPF3A UQCC1 UQCC2 URB1 URM1 UROD USB1 USF3 USP19 USP20 USP28 USP39 USP42 UST UTP4 UTP6 VAMP1 VAMP5 VAPB VBP1 VCP VCPKMT VHL VIRMA VMA22 VPS26C VPS33A VPS36 VPS4A VRK1 WASL WBP1 WDR1 WDR33 WDR36 WDR41 WDR64 WDR82 WHAMM WHRN WIPF2 WIPI2 WIZ WWC2 WWC3 WWP1 XBP1 XPO6 XPR1 XTBD1 YARS1 YEATS4 YIPF4 YKT6 YLPM1 YTHDF2 YTHDF3 YY1AP1 ZBTB14 ZBTB16 ZBTB2 ZBTB41 ZBTB44 ZBTB45 ZBTB48 ZC3HC1 ZCCHC10 ZCCHC17 ZCCHC18 ZCRB1 ZDHHC12 ZDHHC24 ZDHHC5 ZFP1 ZFP14 ZFP90 ZFY ZGRF1 ZKSCAN2 ZKSCAN4 ZMAT1 ZMIZ2 ZMYM1 ZMYM3 ZMYM4 ZMYND10 ZMYND11 ZNF133 ZNF138 ZNF146 ZNF181 ZNF189 ZNF26 ZNF260 ZNF274 ZNF281 ZNF282 ZNF283 ZNF32 ZNF322 ZNF33B ZNF408 ZNF410 ZNF417 ZNF432 ZNF433 ZNF439 ZNF45 ZNF487 ZNF518A ZNF529 ZNF548 ZNF563 ZNF580 ZNF583 ZNF585A ZNF585B ZNF620 ZNF624 ZNF646 ZNF655 ZNF658 ZNF664 ZNF669 ZNF678 ZNF680 ZNF692 ZNF701 ZNF714 ZNF736 ZNF75D ZNF790 ZNF841 ZNF852 ZNF875 ZNRD2 ZNRF2 ZRANB1 ZSCAN10 ZSCAN16 ZSCAN29
Column: mmc2.xlsx-GM_CD4_TRM_vs_B_CD4_TEM-original; mmc2.xlsx-GM_CD4_TRM_vs_B_CD4_TEM-ensembl_gene_id

Genes (1636): AAGAB ABCA2 ABCB7 ABCC2 ABCG8 ABHD15 ABHD2 ABITRAM ABRAXAS2 ABT1 ACAA2 ACAD8 ACAT1 ACBD6 ACCS ACD ACER1 ACER2 ACLY ACOT9 ACSS2 ACTR6 ACTRT3 ACVR1C ADAD1 ADAM17 ADAP2 ADAT1 ADD1 ADGRG7 ADH6 ADIPOR1 ADM5 ADRM1 ADSS2 AFF1 AFG3L2 AGA AGL AHCYL1 AIRIM AKAP11 AKAP17A AKTIP ALDH3A2 ALDH6A1 ALDH9A1 ALG11 ALG12 ALKBH4 ANKRD17 ANKRD24 ANKRD27 ANKRD6 ANKS3 ANKS6 ANP32B AP3M2 AP3S1 AP4E1 AP5B1 APBA3 APEH APLP2 APOL1 APOL6 APOO AQR ARF3 ARF4 ARFGAP1 ARFIP2 ARFRP1 ARHGAP44 ARHGDIA ARHGEF19 ARHGEF2 ARID5A ARK2N ARL3 ARL4A ARMC7 ARMCX1 ARMCX3 ARNT ARRB2 ARRDC4 ARSA ARSK ASAH1 ASB1 ASB3 ASCC1 ASCC2 ASL ASPH ASXL1 ASXL2 ATAD1 ATAD2 ATAD2B ATG4C ATG4D ATN1 ATP13A3 ATP1A2 ATP5PB ATP6AP1 ATP6V0B ATP6V0E2 ATP6V1B2 ATP6V1E1 ATP6V1H ATPAF2 ATR ATXN3 AUH B4GALT3 B4GALT5 B4GAT1 BABAM1 BAD BAG1 BAG3 BAP1 BAZ2A BBLN BBS4 BCL10 BCL2L12 BCL7B BCO2 BCR BET1L BEX4 BICDL1 BLMH BLTP1 BLTP3B BMP8A BNIP2 BORCS8 BRAF BRDT BRMS1 BRWD3 BSDC1 BTN2A1 BUB1 BUD23 BZW2 C10orf88 C11orf24 C11orf71 C12orf76 C15orf40 C18orf21 C19orf18 C19orf25 C1GALT1 C1QC C1orf162 C1orf52 C22orf15 C2orf42 C2orf92 C3orf49 C3orf62 C5orf15 C5orf24 C9orf85 CA13 CACNB1 CACUL1 CAD CALCOCO1 CALHM2 CALM3 CALU CAPN8 CAPNS1 CAPRIN2 CAPZA2 CARD19 CARHSP1 CARNMT1 CASP7 CASS4 CAT CBFB CBLL1 CCDC112 CCDC124 CCDC14 CCDC22 CCDC47 CCDC69 CCDC85B CCDC86 CCNC CCNT1 CCR5 CCS CCSAP CCT5 CCT6B CCZ1B CD151 CD180 CD247 CD300A CD47 CD5 CD59 CDC23 CDC37L1 CDC40 CDC42 CDC42EP3 CDC7 CDHR3 CDK19 CDK5R1 CDK7 CDNF CDS1 CEACAM19 CEBPD CELF1 CENPE CEP120 CEP126 CEP152 CEP192 CEP290 CEP68 CEP70 CEP89 CFAP20 CFAP36 CFAP53 CFH CGAS CGGBP1 CHCHD1 CHCHD3 CHCHD4 CHCHD5 CHD6 CHI3L1 CHIC1 CHIC2 CHLSN CHMP4B CHUK CIC CIMAP1B CLCN2 CLCN7 CLDN15 CLIP2 CLIP4 CLK3 CLOCK CLTC CMSS1 CMTM3 CNBP CNOT1 CNOT4 CNOT6 CNPY4 CNTF COA3 COA8 COG2 COG7 COL5A1 COL6A2 COMT COPB2 COPS3 COPS7B COQ6 COQ9 CORO1C COX10 COX7A2L COXFA4L3 CPSF6 CRAT CRIM1 CRK CROT CRTAM CRYGN CSDE1 CSGALNACT2 CSK CSKMT CSNK1A1 CSNK1D CSNK1G2 CSNK2A1 CSNK2A3 CSPP1 CSTF1 CSTF2 CTPS1 CTSA CTSB CTSD CTU2 CUL2 CUL4B CWF19L1 CXCR1 CXXC1 CXorf38 CXorf58 CYB561D1 CYB561D2 CYB5A CYB5B CYB5R1 CYB5R3 CYBC1 CYP2E1 CYREN CYSTM1 CYTH2 DAP3 DAPP1 DCAF10 DCAF16 DCAF7 DCLRE1C DCP1A DCTN4 DCUN1D1 DCUN1D4 DCUN1D5 DDX10 DDX19B DDX20 DDX52 DDX59 DEAF1 DEDD2 DEF6 DEF8 DEGS1 DENND1C DENND2C DENND6A DESI2 DFFB DHCR7 DHDH DHFR DHPS DHRS7B DHRSX DHX30 DHX35 DIAPH1 DICER1 DIDO1 DISC1 DMAC1 DMXL1 DNAH6 DNAJB11 DNAJB2 DNAJC16 DNAJC21 DNAJC4 DNASE2 DNM1L DNPEP DNTTIP1 DOC2A DOCK9 DPH1 DPH3 DPH5 DPH7 DPP4 DPP9 DR1 DSC2 DTHD1 DTX3 DTX3L DUSP2 DUSP3 DVL3 DYM DYRK2 DZIP1 E2F6 EBLN2 ECI2 EDEM3 EEIG1 EFCAB13 EFL1 EHD1 EHD3 EIF2B1 EIF2B4 EIF2S1 EIF3E EIF3J EIF4H EIF6 ELAVL1 ELF4 ELOA ELOVL6 ELP4 EMC7 EMSY ENKUR ENOSF1 ENTPD6 EP400 EPRS1 ERCC3 ERCC8 ERGIC3 ERMP1 ESS2 ESYT2 ETAA1 ETFDH EVI2B EXD2 EXOC2 EXOC3 EXOC4 EXOSC2 EXOSC8 EXTL2 EZR FABP1 FAF1 FAM114A2 FAM151B FAM168B FAM171A1 FAM177B FAM20A FAM221A FAM241B FAM32A FAM50B FAM78A FANCG FAS FBXL13 FBXL8 FBXO11 FBXO3 FBXO31 FBXO5 FBXO6 FBXW7 FCER1G FCGR3B FDX1 FEN1 FER FGFR1 FIP1L1 FIZ1 FKBP1A FLG FLI1 FLT1 FLVCR1 FMR1 FNDC3A FNDC3B FOSL1 FOSL2 FOXK2 FOXN3 FRY FUNDC2 FUOM FXN FXYD5 FYTTD1 G0S2 G3BP1 G6PD GABPB2 GAK GALNT2 GALNT4 GALNT6 GALNT7 GANAB GANC GAPDH GAS2 GATAD2A GATC GATD1 GCFC2 GCNA GDAP2 GFI1 GFM1 GID8 GIMAP1 GIMAP2 GIMAP5 GIMAP6 GIN1 GIT1 GK5 GLA GLRX3 GM2A GMEB1 GNAO1 GNB1 GNG7 GNL3 GNPDA2 GOLGA3 GOLGA5 GOLGA7 GOLGB1 GOLPH3L GORASP2 GOT1 GPALPP1 GPAM GPAT3 GPATCH11 GPCPD1 GPD1L GPHRB GPKOW GPR107 GPR132 GPR174 GPR180 GPRASP1 GPS1 GPX8 GRAMD4 GRHL3 GRN GRPEL1 GRSF1 GSDME GSE1 GSTO1 GTF2F1 GTF2H1 GTF3C5 GTPBP10 GTPBP2 GTPBP4 GUF1 GZF1 H1-4 H2AC11 H2AC20 H2BC14 H3C6 H4C12 H4C5 HABP4 HARS2 HAUS3 HAUS8 HAVCR2 HCCS HCFC1R1 HCFC2 HDAC7 HDGF HDIP1 HDLBP HECA HECTD1 HELQ HERC4 HGS HIBADH HIF1A HILPDA HINFP HINT1 HINT3 HIRA HIVEP1 HIVEP3 HLA-DMA HLA-DPA1 HLA-DQB1 HLA-DRB1 HLA-DRB5 HLF HMGXB3 HOOK1 HOXB2 HOXB3 HPF1 HPRT1 HSD17B4 HSF2 HSH2D HSPA13 HTATIP2 HTR2B HUS1 HYAL1 HYCC2 IARS2 IDH3G IDUA IFNAR1 IFTAP IGBP1 IGHMBP2 IL17RA IL6R ILF3 ILKAP IMPDH1 IMPDH2 ING3 INPP5B INPP5F INSIG1 INSIG2 INSL3 INTS8 IP6K1 IPO8 IPO9 IPPK IRAK1 IRAK2 IREB2 IRF2 IRS1 ITGA10 ITGB3BP ITPKC ITPRIP IVD JAGN1 JMY JOSD1 JPT2 JRKL KANK1 KANK2 KANSL1L KANSL3 KAT2A KATNB1 KCNMB3 KCTD10 KCTD5 KDELR2 KDM2A KDM3A KDM5C KDM7A KIAA0319L KIAA0513 KIAA2013 KIF20B KIF5B KIZ KLHDC1 KLHL12 KLHL18 KLHL24 KLHL27 KLHL32 KLHL35 KLHL42 KLRG1 KMT5C KNSTRN KPNA1 KPNA4 KRI1 KRT81 LAMTOR1 LAMTOR3 LAP3 LAPTM4A LARP1B LAS1L LBR LCTL LDAF1 LDB1 LEMD2 LEO1 LEPROT LGALS3BP LGALS8 LGALS9 LGMN LHPP LIMD2 LIMK2 LIN37 LINS1 LLPH LMF1 LPIN2 LPP LRBA LRG1 LRIG2 LRP1 LSM4 LSM5 LSS LTAP1 LTBP3 LTBR LTN1 LYRM2 LYZ MACROH2A2 MADD MAGED1 MAGEH1 MAN1B1 MAN2A1 MAP2K3 MAP2K6 MAP3K12 MAP3K2 MAP3K5 MAP3K7 MAP4K4 MAPK8 MAPKAPK2 MAPKBP1 MARCHF7 MARCHF9 MARK2 MARS2 MATCAP2 MATR3 MAVS MBD4 MBTD1 MBTPS1 MC1R MCEE MCF2 MCMDC2 MCOLN2 MCOLN3 MCPH1 MCRS1 MCUB MEAK7 MED1 MED11 MED26 MEF2B MEGF9 MEMO1 METTL25 METTL3 METTL5 METTL8 MFF MFN2 MFSD11 MGME1 MICOS13 MICU1 MIGA1 MINK1 MITD1 MKNK2 MKRN2 MOB3A MOB3C MOB4 MOCS3 MPC1 MPC2 MPHOSPH8 MPRIP MPST MRC1 MRFAP1 MRNIP MRPL10 MRPL14 MRPL20 MRPL3 MRPL30 MRPL34 MRPL4 MRPL43 MRPL52 MRPS23 MRPS27 MRPS30 MRPS33 MS4A6A MSH2 MSH6 MSLN MT-ND1 MT2A MTF1 MTF2 MTFR1L MTHFD1L MTIF2 MTLN MTMR1 MTMR6 MTNAP1 MTREX MTRF1L MXD1 MXD3 MXI1 MYC MYO15A MYO1G MYO6 MYO9A MYOM3 MYSM1 N4BP1 NAA38 NAA50 NAA80 NAAA NACA NADK2 NAPB NARS2 NAT1 NAT9 NAXE NBDY NBPF10 NBR1 NCAPH2 NCEH1 NCOA3 NCOR2 NCSTN NDC1 NDRG3 NDUFAF1 NDUFB10 NDUFB5 NDUFB6 NDUFB9 NDUFS6 NDUFV2 NEB NEDD1 NEDD4 NELFA NELL2 NEMF NENF NF1 NFAT5 NFE2L1 NFKB2 NFRKB NFU1 NIPSNAP2 NIPSNAP3A NIT1 NIT2 NLRC3 NME7 NMRAL1 NOAZFP NOD1 NOL10 NOL11 NONO NOP14 NPAT NPC1 NPIPB6 NPIPB8 NPLOC4 NR1D2 NR2C2AP NR4A2 NSFL1C NTAQ1 NTNG2 NUBP1 NUCB1 NUDT12 NUDT9 NUMB NUTF2 NVL NXF1 OAZ2 OCEL1 OGA OGDH OGFOD3 OLA1 ORC3 ORM2 OSBPL11 OSBPL3 OSBPL9 OSGEP OTUD5 OTULINL OXA1L OXCT1 OXSR1 P2RY12 P2RY14 P3H2 P4HTM PABIR3 PABPN1 PACSIN2 PAICS PALD1 PAM PANK1 PANK3 PARP3 PASK PAXIP1 PCBD2 PCCB PCDH18 PCED1B PCGF3 PCIF1 PCLAF PCMT1 PCMTD1 PCYOX1L PDE4DIP PDE6C PDHB PDIA5 PDIK1L PDK4 PDLIM2 PDLIM7 PDPK1 PDS5A PDS5B PDZD2 PECR PEX16 PEX26 PEX39 PGBD1 PGM1 PGM2 PGRMC1 PGS1 PHACTR4 PHAF1 PHAX PHF10 PHF19 PHKA2 PHPT1 PHTF2 PIAS3 PIAS4 PIBF1 PID1 PIGA PIGO PIGV PIK3C3 PIK3CD PIKFYVE PIM2 PKMYT1 PKP4 PLAA PLAAT3 PLAG1 PLCB2 PLCD1 PLCXD2 PLEK PLEKHA3 PLEKHB1 PML PNMA1 PNPLA2 PNPLA7 PNPLA8 PNPT1 POC1B POFUT3 POLE3 POLL POLR1E POLR1F POLR2E POLR3A POLR3E POM121C POP4 POR POU2F1 PP2D1 PPA1 PPARD PPCS PPIG PPIP5K2 PPM1B PPM1G PPP1R12B PPP1R3E PPP2R2D PPP2R5B PPP3CA PPP4R2 PQBP1 PRAG1 PREB PRKCA PRKCD PRKG2 PRKRIP1 PRMT7 PROCA1 PRPF19 PRPSAP1 PRSS3 PSEN2 PSMB2 PSMC1 PSMC5 PSMD14 PSMD2 PSMG2 PSRC1 PTGR3 PTOV1 PTP4A2 PTPMT1 PTPN1 PTPN11 PXMP4 QRSL1 R3HDM1 RAB11A RAB14 RAB22A RAB24 RAB27A RAB27B RAB28 RAB37 RAB5A RAB5B RAB6A RABIF RABL3 RAD1 RALA RANBP9 RANGAP1 RAP1B RAP1GDS1 RAPGEF2 RAPGEF6 RASGRP1 RASL11B RB1 RB1CC1 RBBP5 RBBP8 RBCK1 RBL1 RBM12 RBM14 RBM33 RBM42 RBM45 RBM7 RBM8A RBSN RCL1 RCOR1 RDH10 REC8 RECK REEP4 REEP6 REL RELL1 REXO2 RFC5 RFFL RFTN1 RFX2 RFX3 RHBDD3 RHOF RHOT1 RIC3 RIDA RIOK2 RIOX2 RIPK2 RLIG1 RMDN1 RMDN3 RNASEK RNF139 RNF144A RNF44 RNF6 RNF7 RNFT1 ROBO3 RPAP3 RPEL1 RPF1 RPF2 RPL18 RPL26L1 RPS23 RPS6KB1 RPUSD3 RRAGB RRP12 RRP8 RSKR RSPH3 RSPRY1 RSRC1 RSU1 RTN3 RTN4 RUSC1 S100A13 S100A8 S100PBP S1PR1 S1PR2 SAMD8 SARNP SAXO6 SCMH1 SCML1 SCML4 SCO1 SCOC SDAD1 SDC2 SDE2 SDF2 SDHB SDHC SDR42E1 SEC16A SEC22B SEC24D SEC61A1 SELENOM SELENOO SERPINA1 SERPINB1 SERPINE1 SERPINH1 SESN3 SETD1B SETD4 SETD7 SF3A1 SF3B4 SFR1 SFXN3 SGCE SGIP1 SGSH SGTB SH2D1A SH2D3A SH3BP5L SH3KBP1 SH3PXD2A SHC1 SHISA2 SHISA5 SHLD1 SHPRH SIAH2 SIGLEC8 SIN3B SINHCAF SIRT1 SIVA1 SLAMF1 SLC10A7 SLC11A1 SLC12A4 SLC16A6 SLC17A5 SLC17A9 SLC22A5 SLC25A13 SLC25A16 SLC25A28 SLC25A38 SLC25A44 SLC25A51 SLC26A2 SLC27A5 SLC2A1 SLC2A13 SLC30A9 SLC35F2 SLC35F5 SLC35G1 SLC38A10 SLC39A5 SLC39A9 SLC40A1 SLC41A2 SLC41A3 SLC44A1 SLC4A10 SLC4A11 SLC51A SLC66A2 SLC75A1 SLC7A6OS SLFN11 SLFN12L SLK SLMAP SLTM SLX4IP SMAD2 SMAD7 SMARCA2 SMARCD1 SMC4 SMG5 SMIM10 SMIM3 SMIM5 SMIM8 SMTN SMURF1 SMYD3 SNAPC1 SNAPC2 SNAPC5 SND1 SNRNP35 SNX4 SOAT2 SOCS5 SOD2 SORBS2 SP1 SP140L SP2 SP4 SPACDR SPAG16 SPATA13 SPATA6L SPATS2 SPATS2L SPEN SPINK4 SPINT2 SPPL3 SPRYD4 SPTSSA SPTY2D1 SRBD1 SREK1 SRGAP2C SRPK1 SRRD SRSF2 SRSF8 SSC4D SSR2 SSR3 ST8SIA4 STAM STARD3 STAT5A STAT5B STAU1 STK26 STK38L STPG1 STT3A STUB1 STX12 STX4 STXBP2 STXBP4 SUDS3 SUMO4 SUN1 SUPV3L1 SUZ12 SV2C SWI5 SYCP2 SYNGR3 SYNPO2 SYPL1 TAB2 TAF10 TAF12 TAF2 TAF6 TAF6L TAF8 TAGLN TALDO1 TANC2 TAP2 TARBP1 TARS2 TATDN1 TBC1D14 TBC1D4 TBC1D8B TBXAS1 TCF3 TCTA TDP2 TENT5C TERF2 TES TESPA1 TFB1M TFIP11 TFR2 TGDS TGIF1 TGS1 THADA THAP1 THEMIS2 THUMPD3 TIAL1 TIGD3 TIGIT TIMM17B TIMM21 TIMM23 TIMM44 TIMM8B TKFC TLK2 TM2D2 TMC6 TMCC1 TMCO6 TMED10 TMED2 TMEM106B TMEM106C TMEM116 TMEM127 TMEM131L TMEM138 TMEM140 TMEM167B TMEM175 TMEM187 TMEM205 TMEM208 TMEM219 TMEM243 TMEM263 TMEM267 TMEM39A TMEM9 TMEM91 TMEM94 TMEM9B TMOD2 TMPRSS3 TMTC3 TMTC4 TMUB1 TMX1 TMX4 TNFAIP1 TNFRSF11B TNFRSF1A TNFRSF1B TNKS2 TNPO1 TNPO2 TNPO3 TOMM22 TOPBP1 TOPORS TOR1B TOR3A TOX TP53BP2 TPM3 TRADD TRAF1 TRAK2 TRAP1 TRAPPC6B TRAPPC9 TRDMT1 TRIM16 TRIM21 TRIM25 TRIM33 TRIM4 TRIM59 TRIM62 TRIP11 TRIP4 TRMT1L TRMT2B TRMT61B TRNT1 TRPC4AP TSACC TSC22D1 TSLIG2 TSPOAP1 TSSC4 TTBK2 TTC32 TTC33 TTC38 TUBB2A TUBB6 TUBD1 TUSC2 TVP23B TXN2 TXNRD1 UBA2 UBA5 UBALD2 UBE2D1 UBE2D2 UBE2D3 UBE2E3 UBE2F UBE2H UBE2L5 UBE2Q2 UBE2Z UBN1 UBXN6 UGCG UGGT1 ULK1 ULK3 ULK4 UNC119B UNC45A UPF3A UQCC1 UQCC2 URB1 URM1 UROD USB1 USF3 USP19 USP20 USP28 USP39 USP42 UST UTP4 UTP6 VAMP1 VAMP5 VAPB VBP1 VCP VCPKMT VHL VIRMA VMA22 VPS26C VPS33A VPS36 VPS4A VRK1 WASL WBP1 WDR1 WDR33 WDR36 WDR41 WDR64 WDR82 WHAMM WHRN WIPF2 WIPI2 WIZ WWC2 WWC3 WWP1 XBP1 XPO6 XPR1 XTBD1 YARS1 YEATS4 YIPF4 YKT6 YLPM1 YTHDF2 YTHDF3 YY1AP1 ZBTB14 ZBTB16 ZBTB2 ZBTB41 ZBTB44 ZBTB45 ZBTB48 ZC3HC1 ZCCHC10 ZCCHC17 ZCCHC18 ZCRB1 ZDHHC12 ZDHHC24 ZDHHC5 ZFP1 ZFP14 ZFP90 ZFY ZGRF1 ZKSCAN2 ZKSCAN4 ZMAT1 ZMIZ2 ZMYM1 ZMYM3 ZMYM4 ZMYND10 ZMYND11 ZNF133 ZNF138 ZNF146 ZNF181 ZNF189 ZNF26 ZNF260 ZNF274 ZNF281 ZNF282 ZNF283 ZNF32 ZNF322 ZNF33B ZNF408 ZNF410 ZNF417 ZNF432 ZNF433 ZNF439 ZNF45 ZNF470-DT ZNF487 ZNF518A ZNF529 ZNF548 ZNF563 ZNF580 ZNF583 ZNF585A ZNF585B ZNF620 ZNF624 ZNF646 ZNF655 ZNF658 ZNF664 ZNF669 ZNF678 ZNF680 ZNF692 ZNF701 ZNF714 ZNF736 ZNF75D ZNF790 ZNF841 ZNF852 ZNF875 ZNRD2 ZNRF2 ZRANB1 ZSCAN10 ZSCAN16 ZSCAN29
Column: mmc2.xlsx-GM_CD4_TRM_vs_B_CD4_TEM-hgnc_symbol

Genes (373): ABCA1 ABO ACBD6 ACOT9 ACVR2B ADD3 ADGRG1 ADGRG3 ADPRH ADTRP AGAP1 AGFG1 AGMAT AGPAT4 AHCY AIM2 AKR1C3 ALKBH7 ANK1 ANKLE2 ANXA3 AOAH APOBEC3A APOL3 AQP9 ARG1 ARHGAP15 ARHGDIB ATG4D ATP1B1 ATP5F1A ATP5F1B AURKB B2M BDH1 BEX3 BFSP2 BIN2 BIRC3 BRF2 BTF3 BUB1B C12orf42 C17orf100 C1orf21 C6orf62 CADM1 CARD16 CCNB1 CCNB2 CCR4 CCR8 CCR9 CD244 CD27 CD74 CD80 CD96 CDA CDCA7L CDO1 CFP CHAF1A CHDH CHMP7 CHN1 CHST7 CIP2A CLEC4E CLIP2 CNIH1 COX4I1 CPNE2 CRBN CRISPLD2 CRYBG3 CSF3R CSRNP1 CTNS CTSS CX3CR1 CXCR1 CXCR2 CXCR5 DARS1 DAZAP2 DDX17 DEFA3 DHRS3 DLEC1 DLGAP5 DNAI2 DNAJB1 DOK3 DONSON DSTN E2F8 EEF1A1 EEF2 EGR1 EGR3 EIF5 EMC3 ENC1 ENTPD1 EXD3 EZR F5 FAM124B FANK1 FASLG FCER1G FCGR3A FCGR3B FCMR FCN1 FCRL3 FGFBP2 FGR FHIP2A FHIT FPR1 FPR2 FRY FUT7 FXYD5 FZR1 G0S2 GABRE GAPDH GIMAP4 GIMAP7 GLB1L3 GNLY GPA33 GPBP1 GPR15 GRIK1 GZMB H1-3 H1-4 H1-5 H2BC26 HAMP HAPLN3 HAVCR2 HBA1 HBA2 HBB HINFP HMGN4 HPS5 HSH2D HSP90AB1 HSPBAP1 IFITM2 IFTAP IGHMBP2 IKZF2 IL12RB1 IL17A IL1R2 IL2 IL21 IL22 IL7 IL9R IQSEC1 IRAK1 ISG20 ITGA1 ITGA4 ITGAX ITGB1 ITGB7 KANK1 KIF14 KLF2 KLF3 KLF7 KLHL3 KLRD1 KLRF1 KLRG1 KRT73 KRT86 LDB3 LDHB LEF1 LGMN LIMS2 LIN7A LITAF LMNB1 LPAR6 LRRC25 LRRC32 LYAR LYZ MAIP1 MAL MAML2 MAN2A2 MAPK11 MAT2A MCTP2 MEOX1 MFGE8 MFN2 MIOS MNDA MS4A1 MS4A6A MSRB1 MST1 MYO6 NACA NAGS NCF2 NDC80 NDUFA12 NELL2 NEURL1 NFE2 NHSL2 NINL NKG7 NPDC1 NPM1 NQO1 NSG1 NTN4 NUF2 OLA1 OLR1 PABPC1 PADI4 PAK2 PARP8 PASK PATL2 PECAM1 PFAS PFDN4 PGLYRP2 PGM1 PHACTR2 PIM2 PKIA PKN1 PLEK PLK1 PLXDC1 POFUT3 POLR1B PPBP PPIC PRCP PROK2 PRSS23 PSMB6 PSMC5 PTGDR PTGDS RACK1 RAP1GAP2 RASA2 RASA3 RASGEF1B RCBTB2 RESF1 RETN RHOA RIPOR2 RNF187 RPL10 RPL10A RPL11 RPL12 RPL13 RPL13A RPL15 RPL18 RPL18A RPL19 RPL21 RPL27 RPL3 RPL34 RPL4 RPL5 RPL7 RPL8 RPLP0 RPLP1 RPS12 RPS23 RPS4X RPS5 RPS6 RPSA RRM2 RTKN2 S100A12 S100A8 S100A9 S1PR1 S1PR5 SASH1 SDCBP2 SDHAF1 SELL SELP SEMA3G SEMA5A SERPINA1 SETBP1 SFXN5 SGO2 SH3BP5 SHISA2 SIL1 SKP2 SLC31A2 SLC4A2 SMPD3 SNTB1 SNX18 SOAT2 SOX12 SPIN3 SPINK2 SPP1 ST6GALNAC1 STIMATE STOML2 SULT1B1 SUPT6H SVIL TATDN3 TAX1BP1 TBC1D2 THOC5 TIAM1 TIGIT TIMD4 TK1 TKT TLR2 TMCC2 TMSB10 TREM1 TRMT10A TSHZ2 TSNARE1 TTYH2 TYROBP UBA52 UBE2F UBE2L3 UCP2 USP46 VCAN VDR VNN1 XCL1 YTHDC2 YWHAB ZBTB20 ZC2HC1A ZEB2 ZNF524 ZWINT
Column: mmc2.xlsx-WM_CD4_TRM_vs_B_CD4_TEM-original; mmc2.xlsx-WM_CD4_TRM_vs_B_CD4_TEM-ensembl_gene_id

Genes (375): ABCA1 ABO ACBD6 ACOT9 ACVR2B ADD3 ADGRG1 ADGRG3 ADPRH ADTRP AGAP1 AGFG1 AGMAT AGPAT4 AHCY AIM2 AKR1C3 ALKBH7 ANK1 ANKLE2 ANXA3 AOAH APOBEC3A APOL3 AQP9 ARG1 ARHGAP15 ARHGDIB ATG4D ATP1B1 ATP5F1A ATP5F1B AURKB B2M BDH1 BEX3 BFSP2 BIN2 BIRC3 BRF2 BTF3 BUB1B C12orf42 C17orf100 C1orf21 C6orf62 CADM1 CARD16 CCNB1 CCNB2 CCR4 CCR8 CCR9 CD244 CD27 CD74 CD80 CD96 CDA CDCA7L CDO1 CFP CHAF1A CHDH CHMP7 CHN1 CHST7 CIP2A CLEC4E CLIP2 CNIH1 COX4I1 CPNE2 CRBN CRISPLD2 CRYBG3 CSF3R CSRNP1 CTNS CTSS CX3CR1 CXCR1 CXCR2 CXCR5 DARS1 DAZAP2 DDX17 DEFA3 DHRS3 DLEC1 DLGAP5 DNAI2 DNAJB1 DOK3 DONSON DSTN E2F8 EEF1A1 EEF2 EGR1 EGR3 EIF5 EMC3 ENC1 ENTPD1 EXD3 EZR F5 FAM124B FANK1 FASLG FCER1G FCGR3A FCGR3B FCMR FCN1 FCRL3 FGFBP2 FGR FHIP2A FHIT FPR1 FPR2 FRY FUT7 FXYD5 FZR1 G0S2 GABRE GAPDH GIMAP4 GIMAP7 GLB1L3 GNLY GPA33 GPBP1 GPR15 GRIK1 GZMB H1-3 H1-4 H1-5 H2BC26 HAMP HAPLN3 HAVCR2 HBA1 HBA2 HBB HINFP HMGN4 HPS5 HSH2D HSP90AB1 HSPBAP1 IFITM2 IFTAP IGHMBP2 IKZF2 IL12RB1 IL17A IL1R2 IL2 IL21 IL22 IL7 IL9R IQSEC1 IRAK1 ISG20 ITGA1 ITGA4 ITGAX ITGB1 ITGB7 KANK1 KIF14 KLF2 KLF3 KLF7 KLHL3 KLRD1 KLRF1 KLRG1 KRT73 KRT86 LDB3 LDHB LEF1 LGMN LIMS2 LIN7A LITAF LMNB1 LPAR6 LRRC25 LRRC32 LYAR LYZ MAIP1 MAL MAML2 MAN2A2 MAPK11 MAT2A MCTP2 MEOX1 MFGE8 MFN2 MIOS MNDA MS4A1 MS4A6A MSRB1 MST1 MT-CYB MT-ND2 MYO6 NACA NAGS NCF2 NDC80 NDUFA12 NELL2 NEURL1 NFE2 NHSL2 NINL NKG7 NPDC1 NPM1 NQO1 NSG1 NTN4 NUF2 OLA1 OLR1 PABPC1 PADI4 PAK2 PARP8 PASK PATL2 PECAM1 PFAS PFDN4 PGLYRP2 PGM1 PHACTR2 PIM2 PKIA PKN1 PLEK PLK1 PLXDC1 POFUT3 POLR1B PPBP PPIC PRCP PROK2 PRSS23 PSMB6 PSMC5 PTGDR PTGDS RACK1 RAP1GAP2 RASA2 RASA3 RASGEF1B RCBTB2 RESF1 RETN RHOA RIPOR2 RNF187 RPL10 RPL10A RPL11 RPL12 RPL13 RPL13A RPL15 RPL18 RPL18A RPL19 RPL21 RPL27 RPL3 RPL34 RPL4 RPL5 RPL7 RPL8 RPLP0 RPLP1 RPS12 RPS23 RPS4X RPS5 RPS6 RPSA RRM2 RTKN2 S100A12 S100A8 S100A9 S1PR1 S1PR5 SASH1 SDCBP2 SDHAF1 SELL SELP SEMA3G SEMA5A SERPINA1 SETBP1 SFXN5 SGO2 SH3BP5 SHISA2 SIL1 SKP2 SLC31A2 SLC4A2 SMPD3 SNTB1 SNX18 SOAT2 SOX12 SPIN3 SPINK2 SPP1 ST6GALNAC1 STIMATE STOML2 SULT1B1 SUPT6H SVIL TATDN3 TAX1BP1 TBC1D2 THOC5 TIAM1 TIGIT TIMD4 TK1 TKT TLR2 TMCC2 TMSB10 TREM1 TRMT10A TSHZ2 TSNARE1 TTYH2 TYROBP UBA52 UBE2F UBE2L3 UCP2 USP46 VCAN VDR VNN1 XCL1 YTHDC2 YWHAB ZBTB20 ZC2HC1A ZEB2 ZNF524 ZWINT
Column: mmc2.xlsx-WM_CD4_TRM_vs_B_CD4_TEM-hgnc_symbol

Paper: PMC9804143 (part 2 of 7)
